Paper: PMC8584516
Gene lists read by software from the paper's tables and supplementary files (Rummagene). Names were converted to human gene symbols, whatever the organism studied; row order is not kept.

Column: jcm-10-04898.nxml--Injury_Level
Caption: in nine participants (seven at UCLA, two at Mayo Clinic) with chronic SCI (see **Table 1**)  Study Participant DemographicsT6T3C5T2T4C4
Genes (5): CD4, C5, CD1A, SLC25A5, C4A
